Paper: PMC4262401
Gene lists read by software from the paper's tables and supplementary files (Rummagene). Names were converted to human gene symbols, whatever the organism studied; row order is not kept.

Column: v1.xml-Table_1-Unnamed_0
Genes (21): NLRC5, FSIP1, ATP6V1G3, SQLE, DDX6, TNFSF13B, TUT4, STAT5B, RBM15B, PABPC1L, MAP4, COG5, MIA2, CHD7, PKP4, ZC3H4, PARP8, PATL2, ZNF16, NUMA1, SLC30A7
